Gene lists read by software from the paper's tables and supplementary files (Rummagene). Names were converted to human gene symbols, whatever the organism studied; row order is not kept.

Genes (5): CAP1, CFL1, EZR, FSCN1, PFN1
Column: AN20758251-13-04-064.nxml--cABP
Caption: **Table**  The serum level of actin-binding proteins (ABPs), the relative number of CD45-CD326+ circulating tumor cells and CD45+ leukocytes expressing actin-binding proteins in patients with laryngeal squamous cell carcinomaEZRFSCN1CFL1CAP1PFN1

Paper: PMC8807535
